Paper: PMC9820206
Gene lists read by software from the paper's tables and supplementary files (Rummagene). Names were converted to human gene symbols, whatever the organism studied; row order is not kept.

Column: ijms-24-00116.nxml--Unnamed_2
Caption: Sulfhydryl Oxidase 2 (QSOX2), and Zinc And Ring Finger 3 (ZNRF3) (Figure 3 and **Table 2**)  Protein Signatures for the Top SNPsGeneKLK10MFFCCL15CHGAQSOX2ZNRF3LRP11PPBPSLAMF6IL18BP *PCSK1N *CNTFR *SENP7DUSP6PELOKISS1CTCFWARSATG4BLCP1TNFSF15EFSAPBB3RBBP9DERL1NHLRC3
Genes (23): APBB3, ATG4B, CCL15, CHGA, CTCF, DERL1, DUSP6, EFS, KISS1, KLK10, LCP1, LRP11, MFF, NHLRC3, PELO, PPBP, QSOX2, RBBP9, SENP7, SLAMF6, TNFSF15, WARS1, ZNRF3
